Gene lists read by software from the paper's tables and supplementary files (Rummagene). Names were converted to human gene symbols, whatever the organism studied; row order is not kept.

Genes (5): F5 F2 F9 F7 F3
Column: nanomaterials-09-00489.nxml--Lipid
Caption: GMS-SLN dispersions prepared using different mass ratios of lecithin to T80 are summarized in **Table 1**  The Z-average mean diameter (Z-average), PDI, zeta-potential (Zeta), and storage stability (at 25 °C for up to two months) of SLN dispersions prepared with three types of lipids using different mass ratios of lecithin and T80. All samples were prepared with 80 mg lipid, 240 mg surfactants, 2 g double distilled water, and 0.5 mL ethanolGMSF2F3F4F51,3-LPF7PPPF9

Paper: PMC6523428
